Paper: PMC10648130
Source: Rummagene, which extracts columns of genes from supplementary tables. Genes are given as human symbols even where the study used another organism, and not in the table's order.

Column: sensors-23-08659.nxml--Lesion_Level
Caption: Seventeen individuals with spinal cord injury (SCI) between C4 and T12 were recruited (**Table 1**)  Characteristics of participants. * Gender: M = Men. W = Women; WUSPI: Wheelchair User’s Shoulder Pain Index, sc = semi-circular, arc = arcing, slop = single looping over propulsion, dlop = double looping over propulsionT8T10T7T6T12T3T11C6C4T9
Genes (6): C4A, C6, CD1A, CD2, CD6, SLC25A5
